Paper: PMC11043046
Source: Rummagene, which extracts columns of genes from supplementary tables. Genes are given as human symbols even where the study used another organism, and not in the table's order.

Column: PHY2-12-e16007.nxml-TABLE_1-Unnamed_0
Genes (14): SDHA CDK1 CDK4 STX5 TBP FASN CDK2 GAPDH ACACA SFN SIVA1 DIO2 PERP DIO3

Column: PHY2-12-e16007.nxml-TABLE_4-Unnamed_0
Genes (10): FASN PERP DIO3 DIO2 CDK4 ACACA SFN CDK1 CDK2 SIVA1
